Paper: PMC9355303
Gene lists read by software from the paper's tables and supplementary files (Rummagene). Names were converted to human gene symbols, whatever the organism studied; row order is not kept.

Column: Table1.DOCX-0-Gene_Symbol
Caption: Click here for additional data file
Genes (16): CDH10, CDH11, CDH12, CDH13, CDH18, CDH2, CDH20, CDH22, CDH23, CDH26, CDH3, CDH5, CDH6, CDH7, CDH9, GAPDH
